Paper: PMC3315472
Source: Rummagene, which extracts columns of genes from supplementary tables. Genes are given as human symbols even where the study used another organism, and not in the table's order.

Column: ebo-8-2012-161.nxml--Gen
Caption: encoding the subunit 6 of the ATPase complex as the best potential marker gene (**Table 2**)  10 top-scoring marker genes o Diphyllobothrium species discrimination using Si =500 pbATP6ND6ND3ND4LCOX2ND2ND4ND1ND5COX1
Genes (10): MT-ATP6, MT-CO1, MT-CO2, MT-ND1, MT-ND2, MT-ND3, MT-ND4, MT-ND4L, MT-ND5, MT-ND6
